Source: Rummagene, which extracts columns of genes from supplementary tables. Genes are given as human symbols even where the study used another organism, and not in the table's order.

Genes (18): CDKN1B, CNOT2, DDIT4, EEFSEC, ERBB2, GREB1, HNRNPD, KEAP1, MIEN1, MTMR9, NR2F1, RC3H2, RHOA, SLC46A3, TGFBR3L, TP73, TSC1, TSC2
Column: 13058_2025_Article_2000.nxml-Table_1-Unnamed_0

Genes (586): ABCA3, ABCC11, ABCC3, ABCC5, ABCG1, ACTG2, ACTR8, ADAM2, ADCY5, ADGRL3, ADGRL4, AFAP1L1, AGAP6, AGR3, AGXT, AIF1L, AKT1, ALDOA, AMBRA1, ANKMY2, ANKRD24, ANKRD46, ANKS6, ANXA1, APBA2, APC2, APH1A, ARF1, ARHGAP23, ARHGAP25, ARHGAP29, ARHGDIA, ARHGEF1, ARL4C, ARPC3, ARPC5, ARRDC2, ASCL3, ASCL4, ASGR1, ASXL3, ATG12, ATM, ATP6V1B1, ATP6V1E1, ATR, ATRIP, AURKA, AURKB, B3GAT2, B3GAT3, BAALC, BABAM1, BAIAP3, BAX, BAZ1A, BAZ2A, BEAN1, BLOC1S6, BRD1, BRK1, BTG1, BUB1B, C14orf39, C1RL, C2CD5, C4orf33, CABLES1, CACNB3, CACYBP, CAD, CALM3, CARD9, CASP5, CAV1, CBFB, CBX1, CCAR2, CCDC6, CCN6, CCNA1, CCNB1, CCND1, CCNE1, CCNE2, CCNF, CCNH, CCNT2, CCNY, CD14, CD164, CD4, CDADC1, CDC14A, CDC20, CDC20B, CDC25A, CDC42EP2, CDC6, CDH17, CDH8, CDK1, CDK15, CDK2, CDK4, CDK5, CDK5RAP3, CDK6, CDK9, CDKN1A, CDKN1B, CDKN1C, CEP164, CEP57, CEP76, CFAP206, CFAP45, CHD1L, CHEK1, CHEK2, CHP2, CIAO2A, CISH, CLCF1, CNBP, CNGA4, CNIH1, CNIH4, CNN3, CNNM4, CNOT1, CNOT2, CNRIP1, COA4, COLGALT1, COMMD5, COMMD6, CPZ, CRELD1, CRISP1, CRK, CSNK1G3, CSNK2A1, CTNNA2, CTNNB1, CTSC, CTSF, CTSZ, CTTN, CTTNBP2NL, CUL3, CYP1A2, CYP2C19, CYTH4, DAPK3, DCD, DCLRE1A, DDIT4, DDX59, DENND1A, DHX32, DIAPH2, DLK1, DLL4, DNAH6, DNAH8, DNAJC13, DNAJC28, DNM1, DNM1L, DNMT3L, DOCK10, DPP4, DRC4, DTHD1, DUSP19, DUSP2, DUSP28, DYRK3, E2F1, E2F2, E2F3, E2F4, EDN2, EEFSEC, EGR3, EHD3, EIF5A2, ELOVL6, ELP6, EMC4, ENG, ENOX2, EPC1, EPGN, EPHA5, EPHB4, ERBB2, ERC1, ERLIN2, FAAP24, FAIM2, FAM111B, FAM216A, FAM32A, FAP, FARP1, FASTK, FAT2, FBXL13, FBXO2, FCN2, FEM1C, FERMT1, FGFR2, FGL1, FKBP4, FREM2, FXYD6, GABRA1, GAD2, GALR3, GAS2L1, GBP4, GCA, GDAP1L1, GGA1, GGA2, GNB1, GORAB, GPR22, GPSM1, GPX8, GREB1, GRWD1, GSDMD, GSDME, GTPBP4, GUCD1, GZMB, H2AC1, H2AZ1, H2BC9, H3C4, H4C14, HABP2, HEATR6, HERC2, HES5, HMGB2, HNRNPD, HOMER1, HOMEZ, HOXB13, HOXB5, HSD17B4, HSDL2, HYCC2, HYPK, ICA1L, ICOS, IFI44, IFNA21, IFNAR1, IFNGR2, IFNK, IK, IKBIP, IKBKE, IL1A, ILDR2, ILK, IQSEC3, IRF2BP2, IRF9, ITSN2, JAK1, JMJD7, KAT5, KCNJ5, KCTD10, KCTD5, KDM1B, KEAP1, KIF18B, KIF24, KLC4, KLF16, KLF4, KLF7, KLHDC10, KLK2, KMT2E, KMT5B, KRTAP1-1, KRTAP13-1, KRTAP4-3, KSR2, LAMB2, LAMP3, LAMTOR4, LCOR, LGALS13, LGMN, LIN7A, LMX1B, LNPEP, LONRF1, LRP4, LRRC10, LRRN3, LSM10, LSR, LTA, LTBR, MAD2L1, MAK16, MAP2K6, MAPKBP1, MBD2, MC3R, MCM8, MIEN1, MIPOL1, MIS18A, MISP, MLLT6, MME, MNS1, MORF4L1, MRPS27, MTMR9, MTNAP1, MUC1, MUCL1, MYC, MYH9, MYL2, MYO1F, MYO1H, MYOC, MYT1, MZT2A, NBEAL1, NDUFAF7, NEIL3, NEO1, NKX2-3, NME8, NNMT, NPR2, NR2F1, NR2F2, NRF1, NRG4, NTHL1, NUAK1, NUMA1, NUP43, NXPH1, OC90, OCA2, OIP5, OR14A16, OR51B2, OR52M1, OR5B21, OR5D13, OR5M8, OR6C3, OR8A1, OR9A4, OR9G1, OS9, PADI1, PAGE5, PARVB, PCDHB14, PCGF2, PDCD2, PDIA2, PEAR1, PEPD, PFAS, PGAP4, PHC3, PHETA1, PHF23, PHLDB3, PICALM, PIK3R3, PIP, PLA2G12B, PLCB4, PLEC, PLEKHS1, PLK1, PLK2, PLK3, PLXNB1, PLXNB2, POLD3, POLK, POU2F1, PPIC, PPT1, PRELID3A, PREX2, PSMD3, PSPN, PSTK, PTCH2, PTP4A1, PYCARD, QRICH2, RAB17, RAB29, RAB3GAP2, RAI14, RB1, RC3H2, RCBTB2, RCC2, REG1B, RET, RFXANK, RGL3, RGS13, RHOA, RHOBTB3, RHOC, RHOF, RIBC1, RIF1, RIGI, RNF145, RNF7, ROCK1, RORC, RPA2, RPP38, RPS6KA3, RRAS, RTL10, RUNX3, S100P, SATB2, SBK1, SBNO1, SCPEP1, SEC14L1, SEC23IP, SEPHS2, SEPSECS, SEPTIN3, SERPINB3, SETBP1, SETD1B, SHARPIN, SHROOM1, SHROOM2, SIK1, SKAP1, SKI, SLC13A2, SLC22A23, SLC24A1, SLC2A5, SLC46A3, SLC5A12, SLC9A7, SLPI, SMARCAD1, SMC1A, SMCR8, SMPD3, SNAI1, SNAPIN, SNX2, SNX24, SORT1, SOX12, SPATC1L, SPG11, SPINT3, SPMIP9, SPRR2G, SPRTN, SRC, SRPX, SST, ST13, STEAP2, STK35, STPG1, STRN, STXBP2, STXBP5, SUCNR1, SUN5, TBC1D22B, TCEAL4, TCF7L2, TCL1A, TDO2, TDRD1, TEAD2, TESPA1, TGFB1, TGFBR3L, TIAM1, TICAM1, TJP1, TK1, TK2, TMEM109, TMEM121, TMEM131L, TMEM163, TMEM192, TMEM244, TMEM63B, TMOD4, TMPO, TMPRSS15, TMSB10, TNNT1, TOP1, TOP2B, TP53, TP73, TPRKB, TRAF7, TRIAP1, TRIM21, TRIM71, TSC1, TSC2, TTL, TTLL12, TTLL5, TUBA3C, TUBB, TUBB3, TUBD1, TUBE1, TUBGCP5, TXN2, TXNDC5, UACA, UAP1L1, UBASH3B, UGT2B10, UGT2B11, USP10, USP14, USP21, USP43, USP48, USP50, USP53, USP9X, UTP3, VPS39, VPS4A, VWA5A, WASF1, WASF3, WASL, WDR1, WEE1, WFDC2, WSB1, WWC2, ZBED2, ZBTB20, ZCCHC18, ZNF106, ZNF235, ZNF311, ZNF467, ZNF593, ZNF644, ZSCAN30, ZSCAN4, ZWILCH
Column: 13058_2025_2000_MOESM2_ESM.xlsx-Sheet1-List_of_599_genes_targeted_by_the_focused_library

Paper: PMC11959757
